Gene lists read by software from the paper's tables and supplementary files (Rummagene). Names were converted to human gene symbols, whatever the organism studied; row order is not kept.

Genes (8): GAPDH KLF4 POU5F1 TNFRSF11B BGLAP CCN2 RUNX2 COL1A1
Column: genes-16-00263.nxml-Table_1-Gene

Paper: PMC11942111
